Source: Rummagene, which extracts columns of genes from supplementary tables. Genes are given as human symbols even where the study used another organism, and not in the table's order.

Genes (8): ARG1 ARG2 CCL2 IL6 MRC1 NOS2 RND3 TIMP3
Column: pone.0128163.pdf-3-TIMP2

Genes (29): ABCA1 ACVR1 BGN BMP1 CCL2 CD36 CSTB CTSC CTSE DCN FASN FOS IL6 JUN LYZ MMP12 MMP13 MMP14 MMP2 MMP9 MSR1 NOS2 SMAD2 SMAD3 TGFBR1 THBS1 TIMP1 TIMP2 TIMP3
Column: pone.0128163.pdf-4-36B4

Genes (5): ARG1 ARG2 MRC1 RND3 SARAF
Column: pone.0128163.pdf-5-NF-κB1

Paper: PMC4510387
